Gene lists read by software from the paper's tables and supplementary files (Rummagene). Names were converted to human gene symbols, whatever the organism studied; row order is not kept.

Genes (2122): AATF, ABCA2, ABCA7, ABCF3, ABHD14B, ABHD8, ABL1, ACAA1, ACADS, ACADVL, ACAP3, ACBD4, ACBD6, ACIN1, ACLY, ACSF2, ACSF3, ACTN4, ACTR1B, ACTR3, ADA, ADAM10, ADAM15, ADARB1, ADCK5, ADCY3, ADCY6, ADIPOR1, ADISSP, ADRA2C, ADRM1, AEBP2, AEN, AFAP1, AFDN, AGAP1, AGAP3, AGAP6, AGBL5, AGFG2, AGPAT1, AGPAT2, AGPS, AGRN, AHCYL1, AHNAK, AHSA1, AIFM1, AIFM2, AJUBA, AK4, AKAP1, AKAP12, AKAP8, AKAP8L, AKIP1, AKT1, AKT1S1, AKT2, ALCAM, ALDH16A1, ALDH2, ALDH3B1, ALDOA, ALKBH2, ALKBH7, ALPI, ALYREF, AMBRA1, AMDHD2, AMPD2, ANAPC2, ANAPC7, ANKHD1-EIF4EBP3, ANKRD11, ANKRD40, ANKRD52, ANKRD9, ANKS6, ANP32B, ANTKMT, ANXA11, ANXA6, AOPEP, AP1B1, AP1S1, AP2A1, AP2M1, AP3D1, AP5B1, AP5Z1, APEH, APEX1, APLP1, APOL2, AQP3, ARAF, ARAP1, ARF3, ARFGAP1, ARFRP1, ARGLU1, ARHGAP17, ARHGAP35, ARHGDIA, ARHGEF1, ARHGEF2, ARID1A, ARIH1, ARIH2, ARL2, ARL4D, ARL5A, ARL8A, ARMC10, ARMC6, ARMCX3, ARMCX6, ARNT, ARPC1B, ARPC5, ARPC5L, ARPIN-AP3S2, ARRB1, ARRB2, ARRDC1, ASCC2, ASH1L, ASH2L, ASIC1, ASL, ASMTL, ASPH, ASPSCR1, ASRGL1, ASXL1, ATAD3A, ATAD3B, ATF4, ATF5, ATG101, ATG9A, ATN1, ATP13A1, ATP2A2, ATP5IF1, ATRAID, ATXN2L, ATXN7L3, AURKAIP1, AVEN, AVPI1, AXIN1, B3GALT6, B3GAT3, B3GNT9, B4GALNT4, B4GALT2, B4GALT7, BABAM1, BAD, BAG1, BAG3, BAG6, BAHD1, BAK1, BAP1, BAX, BAZ1B, BBC3, BCAM, BCAR1, BCAT2, BCKDHA, BCL2L2-PABPN1, BCL3, BCL7B, BCL9L, BEX1, BHLHE40, BIN1, BLOC1S4, BMP1, BMP2, BMP6, BNIP2, BOK, BOP1, BORCS6, BPNT2, BRAT1, BRD2, BRD4, BRD9, BRMS1, BRPF1, BRWD3, BSG, BST2, BTBD1, BTF3, BTG1, BYSL, C11orf68, C11orf86, C19orf33, C1QTNF6, C1R, C1RL, C1orf122, C1orf35, C5AR2, C6orf136, C6orf47, C8orf82, C9orf40, CA9, CAAP1, CACNB3, CACUL1, CALM3, CAMLG, CANT1, CAPG, CAPN1, CAPN10, CAPN2, CAPNS1, CAPZB, CARD10, CARHSP1, CARM1, CARS2, CASC3, CASP14, CAVIN1, CAVIN3, CBFB, CBLL1, CBS, CBX2, CBX6, CBX8, CC2D1A, CC2D1B, CCDC106, CCDC107, CCDC137, CCDC22, CCDC28B, CCDC51, CCDC71L, CCDC85B, CCDC9, CCDC97, CCHCR1, CCM2, CCN5, CCND3, CCNF, CCNG2, CCNI, CCNK, CCNL2, CCNY, CCS, CCT3, CD151, CD2BP2, CD320, CD68, CD99, CD99L2, CDC16, CDC34, CDC42EP1, CDC42EP4, CDC73, CDCA4, CDH24, CDIPT, CDK10, CDK16, CDK5RAP3, CDK9, CDKN1B, CDKN1C, CDKN2A, CDR2, CDT1, CDV3, CDYL, CEBPB, CELF1, CENPB, CENPT, CEP170B, CERCAM, CERS2, CES2, CFAP298, CFD, CFL1, CHAF1A, CHCHD6, CHD2, CHD3, CHD4, CHERP, CHID1, CHLSN, CHMP1A, CHMP4B, CHMP7, CHPF, CHPF2, CHST12, CHST13, CHTF18, CHTOP, CIAO3, CIB1, CIRBP, CITED2, CITED4, CIZ1, CKAP4, CKB, CLASRP, CLCN7, CLINT1, CLK2, CLK3, CLMB, CLN6, CLPB, CLPTM1, CLU, CLUH, CMAS, CMBL, CMIP, CNNM3, CNOT11, CNOT12, CNOT3, CNOT6, CNP, CNPY2, CNPY4, CNTROB, COG4, COL15A1, COL4A5, COL5A1, COL5A2, COL7A1, COL9A3, COLGALT1, COMMD5, COPA, COPE, COPRS, COPS6, COQ4, COQ8B, COQ9, CORO1B, COTL1, CPNE7, CPSF1, CPSF4, CPSF6, CPSF7, CPTP, CRACD, CREB3, CREBL2, CREBZF, CRELD2, CRIM1, CRIP1, CRIP2, CRK, CRTAP, CRTC2, CRTC3, CSK, CSNK1D, CSNK1E, CSNK1G2, CSRP1, CSTF2T, CTBP1, CTCF, CTDNEP1, CTDSP1, CTDSP2, CTSD, CTSF, CTSZ, CTXN1, CUEDC1, CUEDC2, CUL7, CXCL16, CXXC1, CYB5R3, CYBA, CYC1, CYREN, DACT2, DAP, DAPK3, DAZAP1, DBNL, DCAF1, DCAF8, DCTN1, DCTN2, DCTN3, DCXR, DDIT4, DDR1, DDRGK1, DDX11, DDX41, DDX42, DEAF1, DECR2, DENND1A, DENND5A, DEXI, DGAT1, DGCR2, DGCR6, DGCR6L, DGKZ, DHODH, DHRS3, DHRS4, DHX16, DHX34, DHX36, DHX37, DHX38, DIABLO, DIAPH1, DLG5, DMAP1, DMPK, DNAAF2, DNAAF5, DNAJA3, DNAJB1, DNAJB12, DNAJB2, DNAJC4, DNASE1L1, DNASE2, DNM2, DNMT1, DNMT3A, DNPH1, DNTTIP1, DOLK, DPH1, DR1, DRAP1, DROSHA, DSP, DTNBP1, DUS1L, DUS3L, DUSP1, DUSP12, DUSP9, DVL1, DVL2, DVL3, DYNC2I2, E2F1, E2F4, E4F1, EBPL, ECE1, ECEL1, ECI1, EDF1, EED, EEF1A2, EEF1D, EEF2, EEFSEC, EFNA3, EGFL7, EGLN2, EGLN3, EHD1, EHD2, EHD4, EHMT1, EHMT2, EID1, EID2, EIF2AK1, EIF2B2, EIF2B4, EIF3C, EIF3G, EIF4B, EIF4G1, EIF4G3, EIF4H, ELL2, ELOA, EMC10, EMC4, EMC7, EMC8, EML2, EML3, ENAH, ENDOG, ENKD1, ENO3, ENSA, ENTR1, ENTREP3, EPAS1, EPHA2, EPHB4, EPN1, EPPK1, EPS15L1, EPS8L2, ERBB2, ERF, ERI3, ERLIN1, ERMP1, ERO1A, ERP29, ESRP2, ESRRA, ESS2, ESYT2, ETFB, EVA1B, EVA1C, EVL, EXOC7, EXOSC3, EXOSC4, FADD, FADS1, FADS2, FAM120A, FAM120C, FAM168B, FAM174A, FAM174C, FAM199X, FAM20C, FAM219B, FAM241A, FAM3A, FAM3C, FAM43A, FAM50A, FAM89B, FANCE, FANCG, FARP1, FARSA, FASN, FASTK, FBL, FBLN1, FBN2, FBRS, FBXL16, FBXL19, FBXL3, FBXL6, FBXO2, FBXO31, FBXO46, FBXO7, FBXW4, FBXW5, FDX2, FDXR, FERMT2, FGFR2, FGFRL1, FHIP1B, FHL3, FKBP10, FKBP4, FKBP5, FLII, FLNA, FLNB, FLOT1, FLOT2, FLYWCH2, FMR1, FN3K, FN3KRP, FNTA, FOXK2, FOXL2, FOXO4, FPGS, FRA10AC1, FRAT2, FSCN1, FTSJ3, FUBP3, FUOM, FURIN, FUS, FXR2, FZR1, G6PC3, G6PD, GAA, GABARAPL1, GADD45B, GADD45GIP1, GALK1, GALNT2, GALNT6, GALNT7, GAMT, GAR1, GAS1, GAS2L1, GATA2, GATAD1, GATAD2A, GCHFR, GCLC, GCN1, GDI1, GET3, GFER, GFUS, GGA1, GGA2, GGNBP2, GHDC, GIGYF1, GIPC1, GIT1, GJD3, GLE1, GLG1, GLIS2, GLRX5, GLUD1, GLYR1, GMCL1, GMPPA, GMPPB, GNAI1, GNAI2, GNAS, GNB1, GNB2, GNB5, GNG11, GNL1, GOLGA8O, GOLIM4, GOLM1, GOLPH3, GORASP2, GPANK1, GPAT4, GPATCH3, GPATCH8, GPC1, GPKOW, GPN2, GPR108, GPR153, GPR37, GPSM2, GPT2, GRAMD1A, GRAMD4, GRB2, GRHPR, GRIPAP1, GRK2, GRK6, GRN, GRWD1, GSDME, GSE1, GSK3A, GSK3B, GSN, GSPT1, GSTZ1, GTF2E2, GTF2F1, GTF2H4, GTF2I, GTF2IRD1, GTF3C1, GTF3C4, GTF3C5, GTPBP1, GTPBP2, GTPBP3, GTPBP6, GUSB, GYS1, H1-0, H1-10, H2AJ, H2AX, H2AZ2, HACL2, HAGH, HAGHL, HAPSTR1, HARS1, HAUS5, HCFC1, HCFC1R1, HDAC1, HDAC5, HDAC6, HDAC7, HDDC3, HDGF, HDGFL3, HDHD5, HDLBP, HEBP1, HEBP2, HECTD3, HEMK1, HES4, HES7, HEXIM1, HGH1, HGS, HINT2, HK1, HK2, HLA-A, HLA-C, HLA-E, HM13, HMG20B, HMGA1, HMGXB3, HMOX2, HNRNPA0, HNRNPA1, HNRNPA2B1, HNRNPAB, HNRNPC, HNRNPD, HNRNPL, HNRNPM, HNRNPR, HNRNPUL1, HNRNPUL2, HOMER3, HOOK2, HOXC11, HPDL, HPS6, HRAS, HS2ST1, HSCB, HSD17B10, HSD17B8, HSP90B1, HSPA1A, HSPB7, HSPBP1, HSPH1, HUWE1, HYAL2, HYOU1, ICAM5, ID1, IDH2, IDH3B, IER2, IER5, IER5L, IFI27L1, IFI27L2, IFI6, IFRD2, IGF1R, IGF2BP2, IGFBP4, IGHMBP2, IGSF8, IKBKG, IL17RC, IL4R, ILF3, ILK, ILRUN, IMP4, IMPA2, INCENP, INF2, ING1, INHA, INHBE, INO80B, INO80C, INPP5J, INPPL1, INTS1, INTS11, INTS3, IPO4, IPO8, IQCJ-SCHIP1, IRAK1, IRF2BP1, IRF2BP2, IRF2BPL, IRF3, IRX3, ISG15, ISG20, ISOC2, ITGA3, ITGA5, ITGB5, ITM2B, ITM2C, ITPR3, ITPRID2, ITPRIP, ITPRIPL2, JAG2, JARID2, JDP2, JOSD1, JOSD2, JUNB, JUND, JUP, KANK2, KAT2A, KAT5, KAT8, KATNB1, KAZALD1, KCNAB2, KCNQ1, KCTD10, KCTD15, KDELR1, KDM1A, KDM2A, KDM3B, KDM4A, KDM5C, KEAP1, KHDRBS1, KHNYN, KHSRP, KIAA0930, KIF1C, KIF22, KIF26A, KIF3B, KIFBP, KIFC1, KIFC2, KIFC3, KLC1, KLC2, KLC4, KLF13, KLF16, KLF5, KLHDC4, KLHL21, KLHL35, KMT2D, KMT5C, KPNA4, KRI1, KRT10, KRT7, KRT8, KXD1, L1CAM, LAGE3, LAMA5, LAMB1, LAMB2, LAMP1, LAPTM4B, LARP1, LARP6, LARS2, LASP1, LDB1, LDLR, LDOC1, LEMD2, LENG8, LENG9, LGALS3BP, LGR4, LHPP, LIG1, LIMK1, LMAN2, LMAN2L, LMF2, LMNA, LONP1, LOXL2, LRFN4, LRP10, LRP11, LRP5, LRP8, LRPAP1, LRRC26, LRRC45, LRRC47, LRRC59, LRRC8A, LSM14A, LSM4, LSM7, LTBP3, LTBP4, LTBR, LTO1, LUC7L, LY6E, LY6K, LYSMD1, LZTS2, MACROD1, MACROH2A1, MAD1L1, MAF1, MAFG, MAGEF1, MAN1A1, MAN1B1, MAN2B1, MAN2C1, MANBAL, MANF, MAOB, MAP2K1, MAP2K2, MAP2K5, MAP2K7, MAP3K10, MAP3K11, MAP4K5, MAP7, MAP7D1, MAPK3, MAPK9, MAPKAP1, MAPKAPK3, MARCKSL1, MARK2, MARK3, MARK4, MARVELD1, MATK, MAU2, MAZ, MB, MBD1, MBD2, MBD3, MBD6, MBOAT7, MCAT, MCF2L, MCM2, MCM5, MCM7, MCM8, MCRIP2, MCRS1, MDC1, MDFIC, MEA1, MECP2, MED11, MED15, MED17, MED25, MED29, MED4, MEF2D, MELTF, MEN1, MESP1, METRN, METRNL, METTL13, METTL21A, METTL26, METTL9, MEX3D, MFN2, MFSD12, MGAT1, MGMT, MIDN, MIGA2, MIIP, MINK1, MIS18A, MISP, MKNK2, MKRN1, MLEC, MLF2, MLLT1, MLLT6, MOGS, MON1B, MORC2, MORF4L1, MOV10, MPDU1, MPHOSPH8, MPND, MPRIP, MPST, MPZL1, MRC2, MRFAP1, MRGBP, MRI1, MRM1, MRM3, MRPL2, MRPL23, MRPL24, MRPL28, MRPL37, MRPL4, MRPL41, MRPL46, MRPL49, MRPL9, MRPS26, MRPS34, MSANTD3-TMEFF1, MSI2, MSLN, MSRB2, MTA1, MTA2, MTCH1, MTDH, MTG2, MTHFSD, MTSS2, MUS81, MUTYH, MVB12A, MVD, MVP, MXD3, MXD4, MXRA7, MYBBP1A, MYC, MYDGF, MYG1, MYL6B, MYO10, MYO1C, MYPN, MZT2A, MZT2B, NAA60, NAB2, NACC1, NACC2, NADK, NAGK, NAGLU, NAIF1, NANS, NAPRT, NARS2, NAT14, NAT9, NBPF1, NBR1, NCAPH2, NCCRP1, NCKAP1, NCKAP5L, NCKIPSD, NCLN, NCOR2, NDFIP2, NDOR1, NDUFA8, NDUFB7, NDUFB8, NDUFS6, NDUFV1, NECAB3, NECTIN2, NEK9, NELFA, NELFB, NELFCD, NELFE, NENF, NETO2, NEURL4, NFATC2IP, NFE2L1, NFIC, NFKB2, NFKBIB, NFS1, NHERF1, NHSL3, NIBAN2, NIPSNAP1, NISCH, NKD2, NKIRAS2, NLE1, NLGN2, NME3, NME4, NMRAL1, NOA1, NOC2L, NOC4L, NOL12, NOL3, NOL7, NOM1, NOMO1, NOMO2, NOMO3, NOP14, NOP2, NOP9, NOTCH2, NPDC1, NPEPL1, NPEPPS, NPLOC4, NPNT, NPR1, NPTX1, NR1H2, NR1H3, NR2F1, NR2F6, NR4A1, NRARP, NRBP2, NRDC, NSD2, NSFL1C, NSMCE3, NSMF, NSUN2, NSUN5, NT5C, NT5DC2, NTHL1, NTMT1, NUBP1, NUCB1, NUCKS1, NUCLEOLIN, NUDC, NUDT1, NUDT14, NUDT4, NUDT8, NUDT9, NUMBL, NUP153, NUPR1, NUS1, NXPH4, OBSL1, OCIAD2, ODC1, OGA, OGFOD2, OGFOD3, OGFR, OGG1, OPLAH, ORMDL3, OSBP, OSBP2, OSBPL5, OTUB1, OTUD5, OTUD7B, OTULIN, OXLD1, P2RX5, P3H1, P3H2, P3H4, P4HA3, P4HB, P4HTM, PABPC4, PACS1, PACSIN2, PACSIN3, PAF1, PAFAH1B1, PAGR1, PAIP1, PAK4, PALM, PANK2, PAPOLA, PAQR4, PARP1, PARP10, PAWR, PAXX, PBX2, PBXIP1, PC, PCBP1, PCED1A, PCF11, PCGF2, PCGF6, PCNX3, PCOLCE, PCSK1, PCSK7, PCSK9, PDCD11, PDCD4, PDE2A, PDE3A, PDF, PDIA5, PDLIM2, PDLIM7, PDXDC1, PELP1, PEX10, PEX16, PEX26, PEX5, PFAS, PFDN6, PFKL, PFKM, PFKP, PGAM5, PGD, PGGHG, PGRMC2, PHC2, PHF1, PHF19, PHF21A, PHF23, PHGDH, PHKA1, PHLDA3, PHRF1, PHYHIP, PI4KB, PICALM, PICK1, PIEZO1, PIGQ, PIK3R2, PIM3, PIN1, PINK1, PIP4K2B, PIP4P1, PIP5K1A, PITHD1, PITPNA, PITPNM1, PITX1, PKDCC, PKIG, PKMYT1, PKN1, PKN3, PKP3, PKP4, PLCB3, PLCD3, PLCG1, PLD3, PLEC, PLEKHA3, PLEKHG3, PLEKHH3, PLEKHJ1, PLEKHM2, PLIN3, PLK1, PLOD3, PLXNA1, PLXNB2, PLXND1, PMEPA1, PMM1, PMPCA, PNKD, PNKP, PNPLA2, PNPLA6, PODXL, PODXL2, POGK, POLA2, POLD1, POLD2, POLD4, POLE, POLG, POLL, POLR1A, POLR1G, POLR2A, POLR3D, POLR3E, POLR3GL, POLR3H, POLRMT, POP7, POR, PPAN-P2RY11, PPIL2, PPL, PPM1F, PPM1G, PPP1CA, PPP1CC, PPP1R10, PPP1R11, PPP1R12C, PPP1R13L, PPP1R14B, PPP1R15A, PPP1R16A, PPP1R18, PPP1R35, PPP1R37, PPP1R7, PPP1R9B, PPP2CB, PPP2R5A, PPP4C, PPP4R3B, PPP5C, PPP6R1, PPRC1, PQBP1, PRCC, PREB, PRKAR1B, PRKCSH, PRMT1, PRMT2, PRMT6, PRNP, PROSER2, PRPF19, PRPF31, PRPF6, PRR13, PRR14, PRRC2A, PRRC2B, PRRC2C, PRSS21, PSMB6, PSMC3, PSMC3IP, PSMC5, PSMD2, PSMD3, PSME3, PSMG1, PSMG4, PTBP1, PTDSS2, PTEN, PTGES2, PTGFRN, PTGS1, PTOV1, PTPA, PTPN11, PTPN12, PTPN18, PTPRF, PTPRS, PTRH1, PUF60, PUM1, PUS1, PVR, PVRIG, PWP2, PWWP2B, PXDC1, PXDN, PXN, PYCR1, PYCR2, PYCR3, PYGO2, PYM1, QDPR, QKI, QPRT, QSOX1, QSOX2, QTRT1, R3HCC1, R3HDM2, R3HDM4, RAB11B, RAB11FIP1, RAB12, RAB17, RAB1B, RAB20, RAB21, RAB22A, RAB24, RAB26, RAB29, RAB2A, RAB35, RAB40C, RAB5A, RAB5C, RABL6, RAD23A, RAD23B, RAD51, RAF1, RAI1, RALBP1, RALY, RANBP1, RANBP3, RANGAP1, RAP1A, RAP1GAP2, RARA, RARG, RAVER1, RBBP6, RBCK1, RBFA, RBM10, RBM12, RBM15B, RBM38, RBM42, RBM6, RBM8A, RBMX2, RCC1, RCC1L, RCC2, RCCD1, RCN3, RDH10, RECQL4, RELA, REPIN1, RETREG2, RETSAT, REX1BD, REXO4, RFX5, RFXANK, RGL2, RHBDD3, RHEB, RHOB, RHOBTB2, RHOBTB3, RHOD, RHOQ, RHOT1, RHOT2, RHPN1, RILP, RILPL1, RILPL2, RIN1, RING1, RIPK2, RIPOR1, RMI2, RMND5A, RMND5B, RNASEH2C, RNASET2, RNF10, RNF121, RNF149, RNF166, RNF220, RNF25, RNF26, RNF31, RNF44, RNF5, RNF8, RNH1, RNPEPL1, ROR2, RPA1, RPL36, RPP25, RPS19, RPS6KA3, RPS6KA4, RPS6KB2, RPS8, RPS9, RPTOR, RPUSD1, RPUSD2, RPUSD3, RRBP1, RRP1, RRP12, RRP7A, RRS1, RTCB, RTF1, RTL6, RTL8C, RTN4RL2, RUFY1, RUMY2, RUSC1, RUSC2, RUSF1, RUVBL2, RXRA, RXRB, SAC3D1, SACK1A, SACK1H, SAFB, SAFB2, SAMD1, SAMD11, SAP30BP, SAP30L, SARS2, SART1, SART3, SAV1, SBF1, SBNO2, SCAF1, SCAF11, SCAMP3, SCAP, SCARA3, SCLY, SCRIB, SCRN2, SCYL1, SDC1, SDF2L1, SDF4, SDHA, SDHAF1, SDR39U1, SDSL, SEC14L1, SEC61A1, SEC63, SELENBP1, SELENOH, SENP3, SENP6, SEPHS1, SERP1, SERPINH1, SETD6, SETD7, SEZ6L2, SF1, SF3A1, SF3A2, SF3B2, SF3B4, SFN, SFSWAP, SGPP1, SGSM3, SGTA, SH2B1, SH3BP5, SH3BP5L, SH3GLB2, SH3KBP1, SH3PXD2A, SHARPIN, SHC1, SHFL, SHKBP1, SHMT2, SIGIRR, SIGMAR1, SIK1, SIL1, SIN3A, SIPA1, SIRT1, SIRT6, SIX2, SIX5, SKIC2, SLBP, SLC10A3, SLC12A4, SLC12A7, SLC16A3, SLC1A5, SLC25A1, SLC25A10, SLC25A11, SLC25A23, SLC25A25, SLC25A28, SLC25A6, SLC29A2, SLC2A11, SLC2A4RG, SLC30A5, SLC33A2, SLC35A2, SLC35E2B, SLC35H1, SLC39A1, SLC39A13, SLC39A7, SLC3A2, SLC41A3, SLC43A2, SLC44A2, SLC4A2, SLC66A2, SLC6A6, SLC6A8, SLC6A9, SLC71A2, SLC75A1, SLC7A5, SLX1A, SLX9, SMAD2, SMARCA2, SMARCA4, SMARCC1, SMARCC2, SMARCD1, SMCO4, SMDT1, SMOC1, SMOX, SNAP29, SNAPC3, SNCG, SND1, SNF8, SNN, SNRNP25, SNRNP35, SNRNP70, SNRPB, SNTB1, SNX1, SNX17, SNX3, SOCS3, SON, SORBS3, SOX12, SOX4, SPAG16, SPAG7, SPATS2, SPC24, SPG7, SPIN2B, SPINDOC, SPIRE2, SPNS1, SPOUT1, SPRYD3, SPSB2, SPSB3, SPTBN2, SQSTM1, SRD5A1, SREBF1, SREBF2, SRF, SRPRA, SRRM1, SRRM2, SRRT, SRSF4, SRSF9, SRXN1, SSBP3, SSBP4, SSH3, SSNA1, ST14, ST3GAL4, STARD3, STARD7, STAT5B, STAT6, STAU1, STC2, STEAP3, STK11IP, STK24, STK25, STK32C, STRAP, STRBP, STRN4, STUB1, STX10, STX16, STX4, STX5, STX6, STXBP1, STXBP2, SUGP2, SUMF2, SUN2, SUPT5H, SUPT6H, SURF1, SURF2, SUV39H1, SUZ12, SVIL, SYCE1L, SYDE1, SYMPK, SYNCRIP, SYNPO, SYT12, SYVN1, SZRD1, TAB1, TAF10, TAF1C, TAF6, TAOK2, TAP2, TAPBP, TARS2, TBC1D22A, TBC1D25, TBC1D9B, TBCD, TBL2, TCEA1, TCEA2, TCF25, TCF3, TCIRG1, TCOF1, TEAD2, TEAD3, TEAD4, TEDC2, TELO2, TENT5A, TERF2, TERF2IP, TEX19, TEX264, TFAP2A, TFAP4, TFCP2, TFE3, TGFB1, THAP11, THAP4, THEM6, THOC6, THOP1, THRA, THRAP3, THTPA, TIMELESS, TIMM13, TIMM29, TIMM44, TJAP1, TK1, TKFC, TKT, TLE5, TLN1, TM9SF1, TM9SF3, TMCO6, TMED1, TMED9, TMEM109, TMEM129, TMEM132A, TMEM141, TMEM158, TMEM160, TMEM164, TMEM184B, TMEM203, TMEM238, TMEM250, TMEM259, TMEM47, TMEM59, TMEM65, TMUB1, TMUB2, TNFAIP1, TNFRSF12A, TNFRSF1A, TNIP2, TNNT1, TNPO2, TNS2, TOB2, TOM1, TOMM20, TOMM40, TOMM70, TONSL, TOP1MT, TOP2B, TOR3A, TP53I11, TP53I13, TP53I3, TPBG, TPGS1, TPI1, TPRA1, TPRN, TRADD, TRAF2, TRAF7, TRAPPC6A, TRIB3, TRIM11, TRIM25, TRIM26, TRIM27, TRIM28, TRIM41, TRIM47, TRIM56, TRIM65, TRIM8, TRIOBP, TRIP10, TRIP6, TRMT1, TRMT2A, TRMT6, TRMT61A, TRPC4AP, TRUB2, TSC22D3, TSC22D4, TSEN34, TSEN54, TSLIG3A, TSLIG3C, TSPAN17, TSPAN4, TSPYL1, TSPYL2, TSR2, TSR3, TSSC4, TTC19, TTC7A, TTLL12, TTYH3, TUBB4B, TUBG1, TUFM, TUSC1, TUT1, TXLNA, TXNDC15, TXNDC5, TXNRD2, TYK2, TYMP, TYRO3, U2AF1, U2AF2, UBA1, UBA5, UBAC1, UBALD1, UBALD2, UBAP2L, UBE2D2, UBE2G1, UBE2H, UBE2I, UBE2J2, UBE2K, UBE2M, UBE2S, UBE4B, UBFD1, UBL4A, UBQLN1, UBQLN4, UBTD2, UBTF, UBXN11, UBXN6, UCK1, UCK2, UGDH, ULK1, ULK3, UNC45A, UNC50, UNC93B1, UNKL, UPF1, UPF2, UPF3A, UPP1, UQCC3, UQCC4, URGCP, URM1, USB1, USF1, USF2, USH1C, USP11, USP21, USP48, USP5, USP9X, UST, UTP18, UTP3, VAMP2, VAPA, VARS1, VARS2, VASN, VASP, VAT1, VAV2, VCL, VEGFA, VEGFB, VGLL4, VHL, VIM, VPS18, VPS4A, VPS51, VPS72, VTI1B, WAC, WASF2, WBP1, WBP11, WBP2, WDR1, WDR13, WDR18, WDR33, WDR4, WDR41, WDR46, WDR5, WDR6, WDR74, WEE1, WHR1, WIPF1, WIZ, WLS, WNT10B, WRAP53, WRNIP1, WSB2, WWC1, WWOX, XAB2, XBP1, XPC, XPO1, XPO6, XPO7, XPOT, XRCC1, XRCC3, YAP1, YARS1, YBEY, YBX1, YBX3, YIF1A, YIPF2, YIPF3, YJU2, YKT6, YLPM1, YTHDC1, YTHDF1, YWHAB, YWHAH, YWHAQ, YY1, ZBED1, ZBTB12, ZBTB22, ZBTB4, ZBTB7A, ZBTB7B, ZBTB9, ZC3H13, ZC3H7B, ZCCHC3, ZDHHC16, ZDHHC24, ZFAND3, ZFP36L1, ZFP91, ZFPL1, ZFYVE19, ZFYVE27, ZGPAT, ZMAT2, ZMYND19, ZNF205, ZNF219, ZNF282, ZNF358, ZNF362, ZNF385A, ZNF428, ZNF444, ZNF48, ZNF503, ZNF511, ZNF512B, ZNF524, ZNF579, ZNF580, ZNF593, ZNF598, ZNF629, ZNF668, ZNF692, ZNF707, ZNF740, ZNF76, ZNF768, ZNF787, ZNHIT6, ZNRF1, ZSWIM8, ZSWIM9, ZYX
Column: Table1.xlsx-Table_1-Table_1_acetylated_sites

Genes (8): DSP, GAPDH, GTF3C1, NR1H3, NTHL1, SNX1, TMEM132A, WIZ
Column: Table1.xlsx-Table_2-Table_2_Primers_for_the_core_genes_of_prognosis

Paper: PMC12819736
